Paper: PMC3139811
Gene lists read by software from the paper's tables and supplementary files (Rummagene). Names were converted to human gene symbols, whatever the organism studied; row order is not kept.

Column: v1.xml-Table_II-Nearest_Gene
Genes (11): AKR1E2, ANGPT1, ARID5A, CDKN2B, GNAS, KANSL3, KHDRBS3, MTAP, PERP, SUDS3, TAOK3
